Source: Rummagene, which extracts columns of genes from supplementary tables. Genes are given as human symbols even where the study used another organism, and not in the table's order.

Genes (7): MAP2K7, TOP1, CHEK1, TOP2A, HDAC9, EP300, ALK
Column: cells-12-02593.nxml--Primary_Target
Caption: a TOP2 inhibitor, and an HDAC inhibitor, respectively, via a genome-wide CRISPR-Cas knockout screen (**Table 2**)  Synergistic therapeutic potential of drug combinations in neuroblastoma *CDK8ATMEZH2PIMPRKDCHDAC2KEAP1PARP

Genes (7): PIM1, ATM, KEAP1, HDAC2, EZH2, PRKDC, CDK8
Column: cells-12-02593.nxml--Identified_Target_IdT

Paper: PMC10670858
